Paper: PMC7924948
Gene lists read by software from the paper's tables and supplementary files (Rummagene). Names were converted to human gene symbols, whatever the organism studied; row order is not kept.

Column: elife-62800-supp5.xlsx-suppressor_response-symbol
Caption: of 77 genes that were differentially expressed in response to blood challenge (adj p<0.05, **Supplementary file 5**)  List of the 77 differentially expressed genes identified in suppressor volunteers at diagnosis (compared to pre-infection samples).These data underpin the heatmap in Figure 2d
Genes (54): AGAP4, AGAP5, ANKRD36, ANKRD36B, AQP9, ARGLU1, BNIP3L, CAD, CARD8, CASP8, CCNL1, CCNL2, CD58, CENATAC, CLEC4E, CLEC7A, CLK1, CLK4, COA4, CSF3R, CXCR2, DDX17, DOLPP1, DUSP7, FBXO46, FBXO7, FKBPL, GOLGA8A, HBB, HNRNPU, KLHL34, LY6G5B, MEAK7, MNDA, MXD1, NABP1, NAMPT, NSDHL, ORMDL1, PKN1, PPBP, RBM39, RESF1, RGS18, RNPC3, RSRP1, SERPINI1, SMARCA4, SRF, SRSF5, TMEM102, USP15, ZNF320, ZNF701

Column: elife-62800-supp7.xlsx-117-gene_superset-Unnamed_1; elife-62800-supp7.xlsx-EdgeR_differential_expression-Unnamed_1
Caption: the mosquito challenge cohort (n = 117 unique genes, henceforth called the 117-gene superset) (**Supplementary file 7**)  Rlog expression values of the 117-gene superset in whole blood after mosquito challenge.These data underpin the heatmap in Figure 2—figure supplement 1a. On sheet two we highlight the volunteers in which EdgeR identified these genes as differentially expressed. And on sheet three we look at the 21 genes that were most upregulated in inflammatory volunteers after blood challenge
Genes (89): AANAT, ACOD1, AIM2, ANKRD22, ANXA3, APOL1, APOL4, ATF3, ATP1B2, BATF2, BCL2L14, BMX, C1QB, C1QC, C2, C4B, CALHM6, CASP5, CCDC194, CCL2, CCRL2, CD274, CDHR5, CEACAM1, CFB, CLEC6A, CMPK2, CXCL10, CXCL11, CXCL9, ETV7, FAM20A, FCGR1A, FRMD3, GBP1, GBP4, GBP5, GCH1, GPR84, GRIN3A, HSPA1A, HSPA1B, ID1, IDO1, IDO2, IFI27, IFI44L, IFIT3, IGF2BP3, IL27, IL31RA, KCNJ10, KCNMA1, KCTD14, KREMEN1, LAMP3, LAP3, LIPM, LOC124904411, MYOF, NAT8, NGFR, NRN1, P2RY14, PDCD1LG2, PLSCR4, PSTPIP2, RGS1, RMI2, RP1L1, RSAD2, RUMY4, SAMD4A, SEPTIN4, SERPING1, SLAMF8, SLC6A12, SLIT2, SLX1B, SMTNL1, SOCS1, STIMATE-MUSTN1, TGM2, TMT1B, TNFAIP6, UBD, UNC5C, VAMP5, WARS1

Column: elife-62800-supp7.xlsx-117-gene_superset-Unnamed_2; elife-62800-supp7.xlsx-EdgeR_differential_expression-Unnamed_2
Genes (87): AANAT, ACOD1, AIM2, ANKRD22, ANXA3, APOL1, APOL4, ATF3, ATP1B2, BATF2, BCL2L14, BMX, C1QB, C1QC, C2, C4B, CALHM6, CASP5, CCDC194, CCL2, CCRL2, CD274, CDHR5, CEACAM1, CFB, CLEC6A, CMPK2, CXCL10, CXCL11, CXCL9, ETV7, FAM20A, FCGR1A, FRMD3, GBP1, GBP4, GBP5, GCH1, GPR84, GRIN3A, HSPA1A, HSPA1B, IDO1, IDO2, IFI27, IFI44L, IFIT3, IGF2BP3, IL27, IL31RA, KCNJ10, KCNMA1, KCTD14, KREMEN1, LAMP3, LAP3, LIPM, MYOF, NAT8, NGFR, NRN1, P2RY14, PDCD1LG2, PLSCR4, PSTPIP2, RGS1, RMI2, RP1L1, RSAD2, RUMY4, SAMD4A, SEPTIN4, SERPING1, SLAMF8, SLC6A12, SLIT2, SLX1B, SMTNL1, SOCS1, STIMATE-MUSTN1, TGM2, TMT1B, TNFAIP6, UBD, UNC5C, VAMP5, WARS1

Column: elife-62800-supp7.xlsx-comparison_to_blood_challenge-Unnamed_2
Genes (17): ANKRD22, CD274, CXCL10, CXCL9, FCGR1A, GBP1, GBP4, GBP5, IDO1, IFI44, IFI44L, IFIT3, MYOF, P2RY14, RSAD2, SERPING1, TNFAIP6

Column: elife-62800-supp6.xlsx-inflammatory_versus_suppressor-symbol
Caption: genes was differentially expressed at diagnosis, together with a further 887 genes (adj p<0.05, **Supplementary file 6**)  List of the 893 genes that were differentially expressed between inflammatory and suppressor hosts at diagnosis.There were no differentially expressed genes between these volunteers prior to infection (adj p<0.05)
Genes (806): AAK1, ABHD15, ABHD17A, ABHD3, ABHD5, ACAP1, ACKR3, ACOT9, ACP3, ACSL1, ACSL4, ADAM12, ADAM9, ADGRG3, ADGRL1, ADRA1D, AFF1, AGAP2, AHNAK, AIM2, AIP, AKIRIN2, ALAS2, ALG2, ALKBH5, ALPK1, ANKRD13A, ANKRD22, ANXA3, AP5B1, APAF1, APOL1, APOL2, APOL3, APOL4, AQP3, AQP9, ARF6, ARHGAP26, ARHGAP35, ARHGEF18, ARL11, ARL2BP, ARL4C, ASAP1, ASAP2, ATF6, ATG3, ATG7, ATP11A, ATP13A2, ATP2A3, ATP5F1E, ATP6V1A, ATP6V1B2, ATP8B2, ATXN2L, AVIL, B2M, B3GALT2, B4GALT5, BACH1, BAHD1, BAZ1A, BAZ2B, BCAP31, BCL11B, BCL2A1, BCL6, BCL9L, BEST1, BET1L, BID, BIN1, BIRC2, BKGD, BLOC1S6, BNIP3L, BPGM, BRD3OS, BROX, BST1, BTBD2, BTN2A1, C11orf24, C1RL, C5AR1, C9orf72, CA1, CA2, CAD, CALCOCO2, CALHM2, CALM1, CAPZA1, CAPZA2, CARD11, CARD16, CARD6, CARD8, CARMIL2, CARS2, CASP1, CASP4, CASP5, CASP8, CCAR2, CCDC18, CCM2, CCND2, CCNL1, CCR3, CD274, CD320, CD36, CD46, CD5, CD53, CD58, CD7, CDC25B, CEACAM1, CEACAM3, CEACAM5, CEP63, CERK, CERS4, CFLAR, CHD3, CHMP2A, CHMP3, CHMP5, CHST15, CHTF8, CIRSR, CLEC1A, CLEC2B, CLEC4A, CLEC4D, CLEC4E, CLEC4F, CLEC6A, CLEC7A, CLIC3, CLK4, CLSTN1, CMTM6, CNPY2, COP1, COQ10B, COX17, COX7A2, CPD, CPEB4, CPQ, CREB5, CREBRF, CRIP1, CRIP2, CRISPLD2, CRK, CRTC3, CSF2RA, CSF2RB, CSF3R, CSTA, CTBS, CTC1, CXCL10, CXCL16, CXCL9, CXCR3, CXXC5, CYB5R4, CYRIB, DAPP1, DCAF5, DCAF6, DDX60L, DECR1, DENND1A, DENND3, DENND5A, DGKD, DGKZ, DHRS3, DHRS9, DMXL2, DNAAF5, DNM3, DOCK4, DOCK5, DOCK8, DPP7, DPYD, DRAM1, DRC8, DTNBP1, DTX3, DTX3L, DUS1L, DUSP16, DUSP7, DVL2, DYNC1LI1, DYNLT1, DYRK2, DYSF, EEIG1, EGLN1, EHMT2, EIF3G, EIF4E3, EIF4G3, ELF2, ELOVL7, ENG, ENPP1, ENTPD1, EP400, EPSTI1, ERG28, ERV3-1, ESYT1, ESYT2, ETS1, ETV6, ETV7, EVI2A, EVI2B, EVL, EXOC6, EXOSC5, F5, FAM111A, FAM168B, FAM241A, FAM43A, FAM89B, FAM8A1, FAM91A1, FAR1, FAR2, FARSA, FAS, FASN, FAT4, FBRSL1, FBXL16, FBXL5, FBXO31, FCAR, FCGBP, FCGR1A, FCGR2A, FCGR2C, FCGR3A, FCGR3B, FCHO2, FFAR2, FGD4, FHIP2A, FLNA, FMNL3, FNDC10, FNDC3B, FOXK1, FOXO1, FOXO3B, FPR1, FPR2, FRMD3, FRMD4B, FRY, FXYD5, FYB1, GAB1, GAB2, GAPT, GATA3, GATA6, GBP1, GBP2, GBP3, GBP4, GBP5, GBP6, GCA, GCH1, GCN1, GDE1, GIMAP6, GIPC1, GK, GK3, GLIPR2, GLT1D1, GLUL, GMPR2, GNAQ, GNB4, GNG11, GPAA1, GPI, GPNMB, GPR149, GRIPAP1, GTF3C1, GYPA, GYS1, GZMM, H1-10, H1-4, H2AC20, H3-3A, H4C15, HABP4, HAL, HCAR2, HCAR3, HCK, HDAC1, HERC3, HMCES, HNRNPH2, HNRNPL, HSBP1, HSD17B10, HSD17B11, HSDL2, HTATIP2, HUWE1, HYCC2, ICAM1, ID3, IDO1, IFFO2, IFI35, IFIT1B, IFIT2, IFIT3, IFITM2, IFITM3, IFNGR2, IGSF6, IL10RA, IL10RB, IL13RA1, IL1B, IL1RN, IL21R, IL23A, IL27RA, IL2RB, ILF3, IMP3, IRF1, IRF2, IRF2BP2, ISM1, ITM2B, ITPKB, ITPRID2, ITPRIP, JADE2, JAK1, JAK2, JAML, JMJD8, KATNIP, KCNAB2, KCNJ15, KCNJ2, KCNMB4, KHSRP, KIF13A, KLF11, KLF13, KLF2, KLHL2, KLHL22, KLHL26, KLHL34, KREMEN1, LACTB, LAMP2, LAP3, LAT, LCK, LCP1, LCP2, LEPR, LGALSL, LHFPL2, LIMD2, LIMK2, LIN7A, LINGO2, LIX1L, LMNB1, LPAR5, LPCAT2, LPCAT4, LPP, LRRK2, LTB, LTBP3, LY96, LYN, LYST, MAN1A1, MAP4K1, MATK, MAX, MAZ, MBOAT1, MBOAT2, MCM5, MCTP1, MCU, MEFV, MEGF9, MFGE8, MFNG, MGAM, MICU1, MIF4GD, MITD1, MLKL, MME, MNDA, MOB1A, MOSPD2, MPI, MPRIP, MPZL2, MSRB1, MVP, MXD1, MYOF, N4BP2L2, NABP1, NAMPT, NCF1, NCF2, NCF4, NCOR2, NCR3, NDUFB3, NEDD9, NELFB, NFATC2, NFIL3, NFKBIZ, NHSL2, NLRC5, NMI, NMUR1, NOB1, NOL4L, NOP56, NPIPA1, NPIPA8, NPL, NPTN, NR1D1, NRDC, NT5C2, NT5C3A, NUB1, NUMA1, NUMB, NUP210, OLFM2, OR2A7, OR56B1, OR6B1, ORAI1, OSGIN2, P2RY12, P2RY13, P2RY14, P2RY8, PACS2, PADI2, PAK1, PANK2, PAPSS2, PARP14, PARP9, PCSK7, PCYT1A, PDCD10, PDE4B, PDF, PEBP1, PELI1, PELI2, PELP1, PFKL, PGAP3, PGGT1B, PHC1, PHF2, PHF20L1, PHF21A, PI4KA, PICALM, PIEZO1, PIK3AP1, PILRA, PIP4K2B, PIP4P2, PIP5K1B, PIP5K1C, PITPNC1, PKN1, PKN2, PLA2G4A, PLAGL1, PLAUR, PLBD1, PLCD1, PLCG1, PLD4, PLEC, PLEK, PLEKHO1, PLSCR3, PLXDC2, PLXNC1, PLXND1, POLB, POLDIP2, POM121, POM121C, POMP, POMZP3, PPBP, PPDPF, PPM1G, PPP1R3F, PPP2R1A, PRDM1, PRKAR2B, PRKCH, PRKG2, PRMT7, PRPF19, PRPF3, PRPF8, PRR12, PRRC2B, PRRG4, PSMA4, PSMB4, PSMB8, PSMB9, PSME2, PSTPIP2, PTGS2, PTPN13, PTPRCAP, PTPRE, PTPRJ, PVRIG, PYGL, RAB18, RAB1A, RAB27B, RAB31, RAB5A, RAB5IF, RALGAPA2, RAPGEF2, RARG, RASA3, RASAL3, RAVER1, RBM15B, RBM47, RBP7, RCOR1, REEP6, REPS2, RERE, RFTN1, RGS1, RGS18, RHBDD2, RHOF, RHOQ, RHOT1, RICTOR, RIOK3, RIPK2, RNASEL, RNF126, RNF13, RNF144B, RNF19B, RNF24, RORA, RORC, RP2, RPH3A, RPL13, RPLP2, RPTOR, RRM2B, RSRP1, RTF2, RTL6, RUNX3, S100A12, S100A8, S1PR1, SAMD9L, SARM1, SAT1, SBF1, SBF2, SBK1, SCARF1, SCLT1, SDCBP, SECTM1, SEMA4C, SEPTIN9, SERPINA1, SERPING1, SERTAD2, SESTD1, SETD1A, SF3A1, SF3B2, SGSH, SH3BGRL2, SHMT2, SIGIRR, SIGMAR1, SIPA1, SIPA1L1, SIRPB2, SIRPD, SKAP2, SKI, SLAMF8, SLC25A1, SLC25A37, SLC25A44, SLC29A3, SLC31A2, SLC40A1, SLC6A12, SLC71A2, SLC8A1, SLC9A8, SMAD3, SMARCA4, SMCHD1, SNAP23, SNCA, SNRNP200, SNX10, SNX13, SNX7, SOD2, SORT1, SOS2, SOWAHC, SP110, SPAG9, SPOCK2, SPOPL, SPRING1, SPTAN1, SQOR, SRGN, ST3GAL6, ST6GALNAC2, ST8SIA4, STAM2, STAT1, STAT3, STEAP4, STK26, STK3, STK38L, STN1, STX11, STX3, STX7, SULT1B1, SUMO4, SUN2, SUSD6, SYNGAP1, TAF3, TAF6, TALDO1, TANK, TAP1, TAP2, TASL, TBXAS1, TCF20, TCF7, TECR, TESK1, TET2, TFEC, TFPI, THRA, TIFA, TLE5, TLR1, TLR2, TLR4, TLR6, TLR8, TMBIM4, TMC6, TMC8, TMEM126B, TMEM140, TMEM154, TMEM160, TMEM165, TMEM167A, TMEM238, TMEM59, TMEM74, TMEM94, TMUB2, TNFAIP2, TNFAIP6, TNFSF10, TNFSF13B, TNRC6C, TOB2, TRAFD1, TRANK1, TREM1, TRIB2, TRIM21, TRIM25, TRIM28, TRIM34, TRIM5, TRIM65, TRIM68, TSC2, TSEN54, TSPAN18, TSR2, TSTD1, TTC14, TTC28, TUBB, TUBB1, TUT7, TXN, UBD, UBE2B, UBE2D1, UBE2D3, UBE2L6, UBE2W, UBQLN4, UBR2, UBTF, UBXN2B, UIMC1, USF1, USP11, USP15, USP22, USP32, USP36, VAMP2, VAMP3, VAT1, VCPIP1, VMP1, VNN2, VPS13B, VPS51, WARS1, WDFY3, WSB1, XAB2, XCL2, XRN1, YJU2, ZAP70, ZBTB4, ZFYVE16, ZNF264, ZNF267, ZNF395, ZNF425, ZNF438, ZNF460, ZNF777, ZNFX1

Column: elife-62800-supp3.xlsx-inflammatory_response-symbol
Caption: between their diagnosis and pre-infection samples; we uncovered 2028 differentially expressed genes (adj p<0.05) (**Supplementary file 3**)  List of the 2028 differentially expressed genes identified in inflammatory volunteers at diagnosis (compared to pre-infection samples).These data underpin the gene ontology network in Figure 2a
Genes (1799): A2M, ABAT, ABCA2, ABCA5, ABCB1, ABCC10, ABCC5, ABCD1, ABCD4, ABHD16A, ACAD11, ACAP1, ACBD6, ACER3, ACO2, ACOT7, ACOT9, ACP2, ACSL4, ACSL5, ACTA2, ACTMAP, ACTR1A, ACTR3, ADA2, ADAM19, ADAM22, ADAM28, ADAMTS10, ADAMTSL4, ADAP2, ADAR, ADAT2, ADGRG5, ADHFE1, ADPRH, ADRB2, AFF1, AFG2A, AGAP1, AGAP2, AGAP4, AGAP5, AGAP6, AGAP9, AGO1, AGO4, AGPAT3, AGPAT4, AGTPBP1, AGTRAP, AHCTF1, AHNAK, AHSA1, AIDA, AIF1, AIM2, AK3, AKAP13, AKAP17A, AKAP5, AKAP8L, AKIRIN2, AKNA, AKR1A1, AKT1, AKT3, ALAS1, ALDH1A1, ALPK1, ALPL, AMPD2, AMPD3, AMY1A, AMY1B, AMY2A, ANGPT1, ANKAR, ANKFY1, ANKLE2, ANKRA2, ANKRD10, ANKRD13A, ANKRD13D, ANKRD20A1, ANKRD22, ANKRD36, ANKRD36B, ANKZF1, ANXA2, ANXA3, ANXA4, ANXA5, AOC2, AP3M2, AP4B1, AP5B1, APBB3, APMAP, APOBEC3B, APOBEC3D, APOBEC3F, APOBEC3G, APOL1, APOL2, APOL3, APOL4, APOL6, APPL2, ARB2A, ARCN1, ARF3, ARGLU1, ARHGAP15, ARHGAP17, ARHGAP4, ARHGEF1, ARHGEF11, ARHGEF18, ARHGEF40, ARK2N, ARL6IP5, ARL8A, ARRDC5, ARSB, ARSG, ASB1, ASGR2, ASPH, ASPHD2, ASPRV1, ATAT1, ATF3, ATF5, ATF7, ATG16L1, ATG2B, ATG3, ATM, ATOSA, ATP10D, ATP1B3, ATP2A2, ATP2A3, ATP2B1, ATP2B4, ATP5MF, ATP6V0A1, ATP6V0D1, ATP6V1C1, ATP6V1E1, ATP6V1F, ATP6V1G1, ATP8A1, ATP9B, ATXN1, ATXN7, AUH, B2M, B4GALT5, BAK1, BANF1, BATF2, BAZ1A, BAZ2A, BBS9, BBX, BCKDK, BCL3, BCR, BCS1L, BICD1, BIVM, BLOC1S1, BLVRA, BMAL2, BMX, BNC2, BORCS5, BRCA2, BRD1, BRD8, BRD9, BRI3, BRWD1, BST2, BTBD8, BTG1, BTN2A2, BTN3A1, C10orf143, C11orf65, C1GALT1, C1GALT1C1, C1QB, C1QTNF3, C1orf162, C1orf21, C2, C21orf91, C22orf39, C3, C3AR1, C3orf38, C5, C5orf15, C5orf63, C6orf163, C7orf25, CABLES2, CACNA1E, CACNA2D2, CALCOCO2, CALHM6, CALR, CAMK2D, CAMK2G, CAPG, CAPN1, CAPNS2, CAPZA1, CARD16, CARD6, CARS2, CASP1, CASP10, CASP12, CASP4, CASP5, CASP7, CASS4, CASZ1, CATSPER2, CBR1, CBR4, CBX7, CBY1, CC2D1B, CCDC142, CCDC171, CCDC180, CCDC191, CCDC57, CCDC88C, CCDC97, CCL2, CCM2, CCNG2, CCNJL, CCNK, CCNL2, CCR2, CCRL2, CCT5, CD209, CD244, CD247, CD274, CD2AP, CD300C, CD38, CD40, CD53, CD59, CD63, CD68, CD74, CD99, CDC42BPB, CDC42EP4, CDC42SE1, CDCA7, CDCP1, CDH26, CDK5RAP2, CDK5RAP3, CDNF, CEACAM1, CEACAM5, CENATAC, CENPC, CENPN, CEP120, CEP126, CEP15, CEP162, CEP250, CEP43, CEP78, CEP85L, CEP95, CERK, CETP, CFAP44, CFP, CGAS, CHD1, CHD1L, CHD3, CHD6, CHMP2A, CHMP2B, CHMP3, CHMP5, CIBAR1, CIITA, CIMAP1B, CIRBP, CIRSR, CISH, CKS2, CLCN5, CLCN7, CLDND1, CLEC1A, CLEC2B, CLEC2D, CLEC4M, CLEC5A, CLEC6A, CLIC1, CLIC4, CLK1, CLK4, CLPB, CMC1, CMC2, CMIP, CMPK2, CMTR1, CNDP2, CNIH4, CNNM2, CNNM3, CNPY4, CNTNAP3, CNTNAP3B, COA6, COPE, COX19, COX5B, COX6B1, COX7A2, COX8A, CRACR2A, CREBZF, CREG1, CRYGS, CRYZL1, CSF1, CSF2RB, CSGALNACT2, CST7, CSTA, CTNNA1, CTNS, CTRL, CTSA, CTSB, CTSK, CTSL, CTSZ, CUBN, CUL1, CUL9, CUTC, CUZD1, CXCL10, CXCL11, CXCL16, CXCL9, CXCR6, CYB5R3, CYBB, CYCS, CYP2R1, CYREN, CYSLTR1, CYTH1, CYTH3, CYTIP, DALRD3, DAPK2, DAPP1, DCAF11, DCAF15, DCAF8, DCP1A, DCPH1, DCUN1D2, DDIAS, DDX17, DDX60, DDX60L, DECR1, DEDD, DEF6, DEF8, DENND11, DENND1A, DEPDC5, DESI1, DGKD, DHRS12, DHRS7, DHRS7B, DHRS9, DHX58, DIP2A, DLEC1, DLG5, DMXL2, DNAH1, DNAJA1, DNAJC1, DNAJC19, DNAJC24, DNHD1, DNMBP, DNPEP, DOCK4, DPAGT1, DPEP2, DPEP3, DPH7, DPY19L3, DPYD, DRAM1, DRAP1, DRC4, DRC8, DRC9, DSE, DSTYK, DTHD1, DTL, DTNBP1, DTX3L, DUSP10, DUSP28, DUSP3, DUSP5, DYNC2H1, DYNLT1, DYRK2, ECHDC2, EDEM2, EEPD1, EFHC1, EFR3A, EGR1, EGR2, EIF2AK2, EIF2B5, EIF4G3, EIF5A, ELF4, ELK1, ELMO2, EMG1, EMILIN2, EML3, ENGASE, ENOSF1, ENPP1, ENPP2, ENTR1, EPB41L3, EPG5, EPM2AIP1, EPS15L1, EPSTI1, ERCC6, ERI1, ERLIN1, ERMARD, ERMN, ERP27, ERP44, ETHE1, ETV6, ETV7, EVA1C, EXOG, EXOSC7, EXT1, EXTL3, EZH1, F2RL2, FAHD2A, FAHD2B, FAM111A, FAM120B, FAM174A, FAM185A, FAM193B, FAM217B, FAM219B, FAM222B, FAM241A, FAM24B, FAM53B, FAN1, FANCA, FAS, FBXL13, FBXL20, FBXL5, FBXO6, FBXW2, FBXW4, FCER1G, FCGR1A, FCHSD1, FCN1, FCN2, FCRL6, FEM1C, FERRY3, FFAR2, FGD2, FGFBP2, FGL2, FHDC1, FHIP2A, FIG4, FKBP15, FKBP1A, FKBP4, FLVCR2, FNBP4, FNDC9, FNTB, FOLR2, FOXN2, FOXP3, FRMD3, FRMD4B, FUNDC2, FYB1, FYCO1, FYN, FYRD1, G6PD, GAB3, GABARAP, GABARAPL1, GADD45B, GALM, GALNT3, GALT, GAS6, GATAD1, GBP1, GBP2, GBP3, GBP4, GBP5, GBP6, GBP7, GCH1, GCNT1, GH1, GIGYF1, GIMAP4, GK, GK3, GK5, GLB1, GLCCI1, GLDN, GLIPR2, GLMN, GLRX, GLT8D1, GLYCTK, GLYR1, GM2A, GMCL1, GNA15, GNB4, GNG5, GNLY, GNRH1, GNS, GOLGA6C, GOLGA6D, GOLGA6L10, GOLGA6L9, GOLGA8A, GOLGA8B, GOLGA8F, GOLGA8S, GOLGA8T, GON4L, GPBAR1, GPCPD1, GPHRA, GPHRB, GPN3, GPR108, GPR33, GPR52, GPR65, GPR84, GRAMD1B, GRAMD1C, GRB2, GRIN3A, GRINA, GRIPAP1, GRN, GSDMD, GSK3A, GSTK1, GTF2B, GTF2IRD2, GTF2IRD2B, GTPBP1, H2BC12, H2BC18, HACE1, HAPLN3, HARS2, HCAR2, HCAR3, HCCS, HCFC1, HDAC4, HEATR5B, HEATR9, HELZ2, HEMK2, HENMT1, HERC1, HERC2, HERC5, HFE, HHEX, HIBCH, HIF1A, HIVEP1, HK1, HLA-A, HLA-B, HLA-C, HLA-DMA, HLA-DMB, HLA-DPA1, HLA-DQB1, HLA-DQB2, HLA-DRA, HLA-DRB1, HLA-E, HLA-F, HLA-G, HLCS, HLX, HM13, HMGN1, HMGN3, HNRNPDL, HNRNPF, HNRNPH1, HNRNPH2, HNRNPU, HOXA1, HSP90AA1, HSP90AB1, HSPA1A, HSPA1B, HSPA8, HSPB1, HSPBAP1, HSPD1, HSPE1, HSPH1, HTATIP2, IAH1, ICA1L, ICAM1, IDH1, IDO1, IDS, IFFO1, IFI16, IFI30, IFI35, IFI44, IFI44L, IFI6, IFIH1, IFIT1, IFIT2, IFIT3, IFIT5, IFITM1, IFITM2, IFITM3, IFRD1, IFT122, IFT172, IFT25, IFT56, IGFLR1, IGSF6, IKZF2, IKZF4, IL10RB, IL11RA, IL12RB1, IL15, IL15RA, IL16, IL17RC, IL1B, IL1R1, IL1R2, IL1RN, IL2RG, IL31RA, IL4I1, ILK, IMMP2L, INKA2, INO80E, INPP4A, INPP5A, INTS3, IP6K2, IPO4, IRAK2, IRF1, IRF2, IRF7, IRF9, IRS1, IRS2, ISG15, ITFG2, ITGA5, ITPK1, ITPKB, ITPR3, ITPRID2, ITPRIP, ITPRIPL2, JADE1, JAK1, JAK2, JAK3, JAKMIP2, JMJD7, KARS1, KAT2A, KATNBL1, KCNJ10, KCNJ15, KCNJ2, KCNMA1, KCNMB1, KCTD12, KCTD7, KDM1B, KDM2B, KDM3A, KDM4C, KDM5B, KDSR, KIAA0040, KIAA0232, KIAA0753, KIAA0930, KIF1B, KIF1C, KIF21B, KIF22, KIF27, KIF3C, KIT, KIZ, KLC1, KLF12, KLF5, KLF6, KLHDC4, KLHDC7B, KLHL22, KLHL24, KLHL6, KLRB1, KLRC1, KLRC2, KLRC3, KLRC4, KLRD1, KLRF1, KLRG1, KMO, KPNB1, KPTN, KREMEN1, KRT73, KRT8, KYNU, L3HYPDH, LACC1, LACTB, LAMP3, LAP3, LARP1, LAT2, LAX1, LCP1, LCP2, LDB2, LDLR, LENG8, LGALS3BP, LGALS9, LGALS9B, LGALS9C, LHFPL2, LILRB1, LILRB2, LILRB3, LILRB4, LIMK1, LIMK2, LIPA, LIPM, LMBR1L, LMNB1, LMO2, LMTK2, LONRF1, LPAR1, LPCAT1, LPCAT2, LRBA, LRRC39, LRRC61, LRRFIP1, LRRK2, LSM14B, LTA4H, LTBR, LTO1, LUC7L, LUC7L3, LY6E, LY6G5B, LY96, LYPLA1, LYPLA2, LYRM1, LYSMD2, LYVE1, MACF1, MAFB, MANSC1, MAP3K11, MAP3K12, MAPK1, MAPK13, MAPK1IP1L, MAPK8IP3, MARCKS, MAT2B, MATK, MAX, MBLAC2, MBOAT1, MCEMP1, MCM3AP, MCM7, MCTP1, ME2, MECP2, MED10, MED12L, MED20, MED22, METTL17, METTL3, MFSD12, MFSD2A, MFSD8, MGAT5, MIA3, MICA, MICALL1, MICB, MICU1, MIGA1, MIIP, MITD1, MLKL, MOB1A, MOB3C, MOSMO, MOV10, MPDU1, MPEG1, MPPE1, MPRIP, MR1, MRC1, MRI1, MRNIP, MRPL16, MRPL18, MRPL44, MRPS25, MRPS6, MSANTD2, MSH5, MSI2, MSRB2, MSS51, MSTO1, MT1A, MT1B, MT1F, MT1G, MT1H, MT1X, MT2A, MTERF2, MTERF4, MTF1, MTFMT, MTHFD1, MTHFD2, MTMR11, MTMR4, MUC1, MVB12A, MVP, MX1, MXD4, MYBL1, MYCBP, MYD88, MYH9, MYO19, MYO9B, MYOF, MYSM1, N4BP1, NAA38, NAA40, NAPA, NAPSA, NASP, NAT8, NBN, NBPF1, NBPF11, NBPF15, NBPF3, NBPF9, NCALD, NCEH1, NCF1, NCOA7, NCR1, NCSTN, NDUFA1, NDUFA10, NDUFA9, NDUFAF7, NDUFB3, NDUFB6, NDUFS8, NECAP1, NECAP2, NEDD8, NEK6, NETO2, NEU1, NEU3, NFAM1, NFATC2IP, NFATC3, NFE2L2, NFE2L3, NFKB1, NFKBIA, NFKBIB, NFKBIE, NGLY1, NHEJ1, NISCH, NKIRAS2, NKTR, NLK, NLRC3, NLRC5, NLRP1, NLRP12, NLRP6, NMI, NMUR1, NOD1, NOD2, NPC2, NPEPL1, NPHP3, NPIPA1, NPIPA7, NPIPA8, NPRL2, NR1H2, NRAS, NRF1, NRIP1, NRN1, NSD1, NSUN5, NT5C3A, NUB1, NUBPL, NUCB1, NUDT13, NUDT16, NUP62, NUP85, NUTF2, NXT2, OAF, OAS1, OAS2, OAS3, OASL, ODF2L, OFD1, OGFR, OGT, OR10A5, OR2T4, OR51E1, OR56A4, OR56B1, OR5A2, ORM1, ORMDL1, OSBPL3, OSBPL7, OSCAR, OTUD3, OTUD4, P2RX7, P2RY13, P2RY14, P3H1, P4HTM, PABIR3, PABPN1, PAF1, PAFAH2, PAGR1, PAK1, PANK2, PANK4, PANX2, PARP10, PARP11, PARP12, PARP14, PARP15, PARP3, PARP6, PARP9, PATJ, PATL1, PATL2, PBXIP1, PCED1A, PCGF3, PCNT, PCNX1, PCNX2, PCSK7, PDCD1LG2, PDE4B, PDE4D, PDE4DIP, PDE7A, PDGFD, PDIA3, PDLIM5, PDZD8, PECAM1, PEX2, PGAP1, PGGHG, PGM3, PHF11, PHF12, PHKG2, PHLDB2, PI4KA, PIGG, PIGL, PIGX, PIK3AP1, PILRA, PILRB, PIM2, PIP5K1A, PITPNC1, PKM, PLA2G4A, PLA2G6, PLA2G7, PLAAT4, PLAGL2, PLAUR, PLBD1, PLBD2, PLCB1, PLCB2, PLEK, PLEKHG3, PLEKHM3, PLEKHO1, PLEKHO2, PLGRKT, PLIN3, PLN, PLPP1, PLSCR1, PLSCR2, PLXDC2, PLXND1, PMAIP1, PML, PNKP, PNPLA6, PNPLA8, POLB, POLDIP3, POLG, POLG2, POMP, POMT1, PON2, PPA1, PPARGC1B, PPIAL4C, PPIP5K1, PPM1F, PPM1L, PPOX, PPP1R18, PPP2R2A, PPP6R2, PRCP, PRDM1, PRDX1, PRDX3, PRELID1, PRICKLE1, PRKCD, PRKD2, PRLR, PRMT2IP, PRPF39, PRPS2, PRR11, PRRG4, PRSS23, PSD4, PSENEN, PSMA2, PSMA3, PSMA4, PSMA5, PSMA6, PSMB10, PSMB2, PSMB3, PSMB8, PSMB9, PSME1, PSME2, PSPC1, PSTPIP1, PSTPIP2, PTBP2, PTCH1, PTGDR, PTGES3, PTGR3, PTK2, PTK2B, PTP4A3, PTPA, PTPDC1, PTPN1, PTPN4, PTPN6, PTS, PVRIG, PYCARD, PYHIN1, PZP, RAB10, RAB11FIP2, RAB12, RAB20, RAB24, RAB33B, RAB39A, RAB4B, RAB5C, RAB5IF, RAB6D, RAB7A, RAB8A, RABGGTA, RAD51D, RALB, RALGAPA1, RALGPS1, RANGAP1, RAP2C, RAPGEF1, RASA3, RASAL3, RASGEF1B, RASGRP2, RASGRP3, RASSF1, RASSF3, RB1, RBAK, RBBP8, RBCK1, RBM12B, RBM15, RBM19, RBM23, RBM3, RBM44, RCN1, RDM1, RELA, RELB, RELCH, RELL1, RERE, REV1, RFK, RFLNB, RFX2, RFX5, RFXAP, RGS1, RGS14, RGS2, RHBDF2, RHOQ, RIC3, RIGI, RIPK1, RIPK2, RMI2, RNASE2, RNASEK, RNASEL, RNF103, RNF114, RNF121, RNF13, RNF141, RNF166, RNF181, RNF185, RNF19B, RNF20, RNF213, RNF216, RNH1, RNPC3, RORA, RP2, RPGRIP1, RPL10L, RRAS, RSAD2, RTN4, RTP4, RTTN, RUBCNL, RUNX2, RXRB, S100A11, S100PBP, S1PR4, S1PR5, SACS, SAFB2, SAMD3, SAMD4A, SAMD9, SAMD9L, SAMHD1, SAPCD1, SAT1, SBNO2, SCAI, SCARB2, SCARF1, SCD, SCML1, SCML4, SCO2, SCPEP1, SCYL2, SCYL3, SDC3, SDE2, SDHB, SDHD, SDR39U1, SEC24D, SEC61A2, SECTM1, SELENON, SELENOO, SELL, SEMA4B, SEMA4C, SEMA4F, SEPHS2, SEPTIN4, SERPINA1, SERPINB9, SERPING1, SERTAD1, SESN1, SESTD1, SF3B4, SFI1, SFMBT2, SFSWAP, SFT2D2, SFT2D3, SGK1, SGSM2, SH2B2, SH2B3, SH2D1A, SH2D3C, SH3RF1, SHFL, SHISA5, SHTN1, SIAH1, SIK3, SIN3B, SIPA1L1, SIRPD, SIRT5, SLAMF7, SLAMF8, SLC15A3, SLC1A3, SLC1A5, SLC25A22, SLC25A28, SLC25A30, SLC25A36, SLC25A53, SLC26A8, SLC2A6, SLC30A1, SLC31A1, SLC35A4, SLC35A5, SLC35E2B, SLC35E3, SLC37A1, SLC38A7, SLC43A3, SLC49A4, SLC4A4, SLC4A7, SLC68A1, SLC6A12, SLC71A1, SLC71A2, SLC9D1, SLFN12L, SLFN13, SLITRK4, SLK, SMAD7, SMARCD3, SMCO4, SMG6, SMIM14, SMN1, SMPDL3A, SMTNL1, SMYD3, SMYD4, SNRNP70, SNRPN, SNTB1, SNX10, SNX18, SNX20, SNX25, SNX27, SNX6, SOCS1, SOCS3, SOD2, SORT1, SOS1, SP100, SP110, SP140, SP140L, SP2, SP3, SPART, SPATS2L, SPDYE1, SPDYE2, SPDYE5, SPDYE8, SPEF2, SPG7, SPICE1, SPIDR, SPPL2A, SQOR, SRBD1, SRC, SREK1, SRGAP2, SRPK2, SRSF11, SRSF5, SSB, SSH1, STAC3, STAG3, STARD5, STARD8, STARD9, STAT1, STAT2, STAT3, STAT4, STAT5A, STIP1, STK10, STK3, STN1, STS, STX11, STX17, STX5, STXBP5, SUCNR1, SUGP2, SUN1, SUN2, SUPT4H1, SUSD6, SYCP2, SYCP3, SYNE1, SYNGR2, SYTL1, SYTL2, SYTL3, SZRD1, TACC3, TAF10, TAGAP, TANC2, TANK, TAP1, TAP2, TAPBP, TAPBPL, TARP, TARS1, TARS3, TAS2R19, TAS2R31, TAS2R50, TASL, TASP1, TATDN2, TBC1D10C, TBC1D19, TBC1D20, TBC1D2B, TBC1D30, TBCD, TBK1, TCAF2, TCF25, TCF7L2, TCHP, TCN2, TCTA, TDP2, TDRD7, TENT5A, TEP1, TESK2, TET3, TFB1M, TFEC, TFG, TGFB1, TGFBR3, TGM2, THBD, THOC7, THRA, TICAM1, TIFA, TIGIT, TIMELESS, TIMM10, TJP2, TLDC2, TLE3, TLR5, TLR7, TLR8, TM6SF1, TM9SF2, TMC6, TMCC1, TMCC3, TMED7-TICAM2, TMEM106A, TMEM11, TMEM117, TMEM131, TMEM131L, TMEM140, TMEM150B, TMEM161B, TMEM167A, TMEM168, TMEM179B, TMEM181, TMEM185B, TMEM229B, TMEM268, TMEM272, TMEM45B, TMEM60, TMEM65, TMEM71, TMSB10, TMX4, TNF, TNFAIP2, TNFAIP3, TNFAIP6, TNFRSF1A, TNFSF10, TNFSF13, TNFSF13B, TNIK, TNKS, TNS3, TOR1A, TOR1AIP1, TOX4, TPH1, TPMT, TPP1, TRAF1, TRAF3, TRAF3IP3, TRAF5, TRAFD1, TRANK1, TRAPPC12, TRAPPC5, TRERF1, TRIM14, TRIM21, TRIM25, TRIM26, TRIM34, TRIM38, TRIM39, TRIM5, TRIM52, TRIM56, TRIM6, TRIM64C, TRIM69, TRMO, TRMT10B, TRMT11, TRNAU1AP, TSC22D3, TSEN54, TSPAN17, TSPAN32, TSPYL2, TTC13, TTC17, TTYH3, TUBA1B, TUBA1C, TUBGCP3, TUBGCP6, TUT7, TXK, TXN, TXNL4B, TXNRD1, TYK2, TYMP, TYROBP, UBA7, UBALD2, UBE2A, UBE2E2, UBE2L3, UBE2L6, UBE2Z, UBQLN2, UHRF2, ULK1, ULK3, ULK4, UNC93B1, UQCC1, USF1, USP25, USP30, USP42, USP45, USP54, USP6NL, USPL1, VAMP3, VAMP5, VCPIP1, VPS13D, VPS26B, VPS8, VPS9D1, VRK2, VWA8, WARS1, WAS, WASHC2C, WBP1, WDFY1, WDPCP, WDR19, WDR27, WDR35, WDR59, WDR6, WDR73, WDR91, WIPF2, WSB2, XAF1, XKR8, XPA, XPC, XRN1, XYLT1, YES1, YIPF3, YPEL1, YWHAE, YWHAG, ZAP70, ZBP1, ZBTB1, ZBTB16, ZBTB20, ZBTB25, ZBTB37, ZBTB40, ZBTB49, ZC3H12A, ZC3H3, ZC3HAV1, ZCCHC2, ZDHHC15, ZDHHC5, ZFAND2B, ZFP36, ZFYVE26, ZFYVE27, ZKSCAN1, ZMAT1, ZMYM2, ZNF10, ZNF133, ZNF141, ZNF18, ZNF20, ZNF200, ZNF211, ZNF222, ZNF226, ZNF236, ZNF248, ZNF250, ZNF251, ZNF254, ZNF26, ZNF263, ZNF264, ZNF267, ZNF320, ZNF335, ZNF337, ZNF33B, ZNF354B, ZNF385A, ZNF394, ZNF398, ZNF407, ZNF417, ZNF419, ZNF438, ZNF44, ZNF440, ZNF445, ZNF460, ZNF491, ZNF507, ZNF514, ZNF516, ZNF525, ZNF527, ZNF528, ZNF540, ZNF544, ZNF548, ZNF558, ZNF568, ZNF577, ZNF578, ZNF586, ZNF587, ZNF589, ZNF594, ZNF600, ZNF621, ZNF672, ZNF678, ZNF69, ZNF697, ZNF70, ZNF700, ZNF703, ZNF714, ZNF721, ZNF726, ZNF737, ZNF738, ZNF746, ZNF75D, ZNF76, ZNF761, ZNF773, ZNF786, ZNF789, ZNF792, ZNF808, ZNF83, ZNF831, ZNF839, ZNF84, ZNF841, ZNF862, ZNF875, ZNFX1, ZNRF2, ZSCAN26, ZSCAN29, ZSWIM1, ZXDC, ZZEF1
